Paper: PMC7382661
Source: Rummagene, which extracts columns of genes from supplementary tables. Genes are given as human symbols even where the study used another organism, and not in the table's order.

Column: 432_2020_3287_MOESM2_ESM.xlsx-Sheet1-Gene_Symbol; 432_2020_3287_MOESM2_ESM.xlsx-一一对应-Gene_Symbol_1
Caption: Supplementary file2 (XLSX 41 kb)
Genes (256): EDNRA TSPAN1 H4C6 ETV4 MARVELD1 IL1B COL6A1 CXCL5 THY1 MT1A MUC16 ABCA13 HAMP XAGE1A CXCL6 MUC5B H1-0 SOX2 H4C2 PRLR EPC1 RESF1 PRKAR1A H4C8 VOPP1 PRSS12 PTGS2 CP H3C2 CTSH CCNG2 TSPAN3 F5 SPINT2 MACC1 VGF MX1 FAT1 PELI2 PRSS8 TNC HTR1D TMPRSS4 H3C6 POPDC3 DMBT1 CHI3L1 DSG2 MCAM PPM1H XAGE1B NAIP NID1 H4C5 ERRFI1 AURKB TXN RPS4Y1 SELL KRT6A MUC4 HMGA2 MMP9 ELF3 H4C11 ITGB8 ASPM EFNA5 EEF1A2 HTR3A CYP24A1 SFTPA1 NT5E IGF2BP1 ARFGEF3 KCNA3 NETO2 TRIM44 SPTB PDE4A SLC34A2 H4C12 KRT7 SLCO4A1 H3C4 H3C3 H4C13 MT1G ISM1 MBOAT2 COL12A1 TRNP1 PLA2G4A ATP1B1 TBX3 CLIC6 GJB2 RHOU ANKRD36B SEMA3A CDC20 MMP14 EDN2 SFTPA2 NRK DSC2 CD79A SPRR2D COMMD9 OAS2 PLA2G1B PGAM2 ERBB3 LRRC15 BACE1 SYT7 H3C11 H2BC14 DSP ASPH ANKRD36C HLA-DQA1 EMB MGP IFI27 TCN1 IFI6 ABCC3 CCL20 SRD5A3 SAMD12 LIF S100A4 MUC20 TMEM245 UBE2C AQP1 PLAT H4C4 CLDN1 CST2 SLC12A7 MT1H ANKRD36 DRAP1 FNDC1 CCL19 MUC21 ZCWPW2 EREG ANLN H4C1 GPR183 CCT6A CXCL17 RDH10 FAM3C NIPSNAP2 GDF15 H2AC8 PGC CAPN8 H4C9 LIPH EIF2S3 G6PD CDH3 POF1B ST6GALNAC1 MMP12 H4C16 POGLUT3 ANXA1 AKR1C2 BST2 H4C14 MT1F MBIP MYBPH TCEA3 JCHAIN TIMP3 FUT2 MKI67 IL17RB HLA-DRB4 TMC5 CD24 PIGR H4C15 H3C10 FGFBP1 COL11A1 BCL2A1 HSPB6 MT1M TSPAN13 H3C1 LGALS1 DHRS9 CEACAM5 DHCR24 MMP13 DMKN SEC61G MMP7 CCL18 MT1E H4C3 DPP4 SPINK1 SUMF2 PON3 H3C12 SCGB3A2 SLPI A2M C4B EGFR RASEF ID1 SKAP2 SEL1L3 AKR1C3 LCN2 TP53INP1 AREG H2AC4 MMP1 CEACAM6 CHCHD2 S100A9 CHST3 CX3CL1 SPRR1B FAM43A HMGB3 COL18A1 EHF TMPRSS11E TNFAIP3 LY75 FGD6 VSIG1 C7 ASS1 H3C7 TDRD12 PHC2 PPBP SNCG SBK1 MAP1B AMY2A FLNC H3C8

Column: 432_2020_3287_MOESM2_ESM.xlsx-一一对应-Gene_Symbol
Caption: Supplementary file2 (XLSX 41 kb)
Genes (215): FGD6 CXCL6 ASPM EREG PGAM2 SEL1L3 MUC16 PPBP TCN1 SBK1 PRSS12 TBX3 CDH3 EIF2S3 MT1A NIPSNAP2 FUT2 LGALS1 TNC MBOAT2 C4B PHC2 ANLN TMEM245 HTR1D MMP13 EDN2 NRK LIF CLIC6 BST2 TMPRSS4 SCGB3A2 DRAP1 DHCR24 EMB A2M IFI6 CEACAM5 POF1B CLDN1 MT1F ATP1B1 UBE2C MT1G ERBB3 HMGB3 MMP9 CST2 SLCO4A1 BACE1 SPRR1B VSIG1 DHRS9 COL11A1 MMP7 SPINT2 PPM1H HLA-DRB4 AMY2A COL18A1 MUC5B HLA-DQA1 MARVELD1 SRD5A3 ARFGEF3 MT1H FNDC1 COL12A1 ID1 GJB2 MBIP CCT6A S100A4 MT1E PLAT PTGS2 DMBT1 OAS2 NID1 SOX2 SEC61G DMKN CTSH CEACAM6 ETV4 SFTPA1 MAP1B KRT6A EFNA5 MUC20 DSC2 HAMP THY1 XAGE1B CCNG2 SLC34A2 TDRD12 H4C5 SYT7 HSPB6 MACC1 MUC4 ASS1 KCNA3 EGFR CDC20 CD79A ST6GALNAC1 TRIM44 PDE4A MKI67 CHCHD2 CAPN8 ERRFI1 EEF1A2 JCHAIN EDNRA TIMP3 ANKRD36C CP HTR3A FGFBP1 BCL2A1 IGF2BP1 FAM43A FAM3C MMP12 ASPH TXN PIGR F5 ABCC3 PGC MT1M CYP24A1 PRKAR1A TSPAN13 AURKB CCL19 CHI3L1 DSG2 PON3 ELF3 G6PD POPDC3 MX1 PELI2 RESF1 IL17RB TMPRSS11E GPR183 ITGB8 SPTB LIPH PRSS8 TP53INP1 GDF15 CD24 SELL NT5E PLA2G1B LRRC15 AKR1C3 MGP ABCA13 MYBPH AQP1 PLA2G4A SLPI S100A9 LY75 SLC12A7 POGLUT3 CXCL5 RDH10 PRLR EHF MMP14 SNCG CXCL17 TSPAN3 H1-0 IL1B SEMA3A NAIP SPINK1 SPRR2D FLNC C7 ANXA1 KRT7 H2BC14 IFI27 SFTPA2 RASEF FAT1 LCN2 CCL20 CHST3 TCEA3 SAMD12 TRNP1 COMMD9 NETO2 TSPAN1 DSP CX3CL1 SUMF2 COL6A1 VGF TNFAIP3 MMP1 DPP4 HMGA2

Column: 432_2020_3287_MOESM1_ESM.xlsx-Sheet1-Gene_Symbol
Caption: Supplementary file1 (XLSX 11 kb)
Genes (20): CDH1 PLAU MSLN EIF2AK2 PLAAT4 CSDE1 SPINT2 ARHGAP5 DUX4 LIPH PLTP H3C11 TUBB3 APOD IFI6 KRT18 SCGB3A2 CAPZA1 DCBLD2 MAP1B

Column: 432_2020_Article_3287.nxml--Up
Caption: 0.05. The top 10 DEGs with the highest fold change are listed in Table **3**  Top 10 differentially expressed genes in rapid recurrence compared with Non-rapid recurrenceGeneXISTCEACAM5S100A9IGJGDF15SPINK1PTGS2PLATIGLV7-43IGLV7-46
Genes (8): MT1A DSP XAGE1B COL12A1 AREG MMP13 MMP1 HLA-DQA1

Column: 432_2020_Article_3287.nxml--Unnamed_3
Genes (7): CEACAM5 JCHAIN GDF15 PTGS2 S100A9 PLAT SPINK1
